Paper: PMC8021857
Source: Rummagene, which extracts columns of genes from supplementary tables. Genes are given as human symbols even where the study used another organism, and not in the table's order.

Column: Table_5.XLSX-mRNA-Characteristics
Caption: carcinoma. Univariate cox regression analysis of the mRNAs, lncRNAs, and miRNAs are shown in **Supplementary Table 5**  Univariate cox regression analysis of the mRNAs, lncRNAs, and miRNAs  Click here for additional data file
Genes (9): HDAC5, VCL, ATG3, SDC1, UNG, AP1B1, SRSF1, SUV39H1, SCD

Column: Table_2.XLSX-common_RNA-1077-Ensembl_Gene_ID
Caption: at different stages (Figure 1B). The differential and common RNAs information were shown in **Supplementary Tables 2**  Detailed information of mRNAs in Venn diagram  Click here for additional data file
Genes (1072): EPS8, UHRF1, CENPN, MRC2, CREB3, RCOR1, FEN1, HTRA3, REEP4, DNAJB4, RUVBL1, PLXNA1, CCDC50, SRSF8, CELSR1, RBPJ, HCFC1R1, H1-2, TMEM43, SKI, ZNF22, MCRIP1, CTNNAL1, PIK3R1, EIF1B, CNKSR1, IGSF3, PPM1M, TRIM29, DUS1L, PLEKHO1, GGH, RGCC, IRF6, CD24, UMPS, PAQR4, RSRP1, PODXL, LRRC45, ZNF32, AURKB, NDUFB3, NDC80, C12orf57, CHMP4C, PBK, IFITM2, AQP3, TPX2, TOP2A, CD248, ZYX, PHF1, JUND, VSIR, CCDC8, GABARAP, ATP2C1, KANK2, CLU, EVA1C, FXYD3, KRT18, DLG1, PARP1, TCEAL4, C17orf58, SPARC, AGFG2, ITPR3, GNS, TPRG1L, IMPA2, EZH2, SOX18, TNS4, NECTIN4, RBP7, CYBRD1, LDLRAP1, H2AX, TMEM128, TEAD3, CA11, CKAP2, PROS1, TFRC, HSP90AA1, CDT1, RAD51AP1, ABI3, NEK2, CAVIN1, THBS2, PSAT1, ATP2B4, LARP4B, TACSTD2, POLD1, DNAJB11, CBX6, MEIS1, IL33, SLC2A1, PNRC1, SEMA4C, DTX2, BDH2, FMOD, DSN1, TMEM132A, UBL3, RBPMS, RTL8C, CCN1, EEF1A1, DSTN, TMEM51, WWTR1, TSC22D1, S100A14, KRT80, PODXL2, LMNB2, PTGDS, ADIPOR1, RAB10, PDGFRB, PRKDC, PTP4A3, ANO6, GIPC1, COL6A1, RCC2, CCND2, IGFBP6, ERBB3, HK2, ZFAND5, RRAS, TOPBP1, SH3BGRL, TAGLN2, ZBTB22, NUDT1, MPZL2, SMARCA4, PLEK2, EIF3L, ARL2, PTPRF, APEX2, JUP, GIMAP4, RARRES2, TIMP2, POGLUT3, NR2C2AP, RAD51, RFC3, ZDHHC12, SPAG7, VCL, ADSS2, RIPK4, IL6ST, IGFBP5, LRR1, BEX4, PRKAR1A, MARK2, CBX4, MTMR1, COA6, GAS1, MYH10, PGD, COL6A3, TGFBR2, TUBA1A, RABAC1, CCNB1, IGFBP7, SFRP4, CSTF2, TCTA, COPS8, MRPL47, HSPE1, IL32, RPL3, LHFPL6, TMEM109, MFGE8, RRM1, TPST1, FBXL19, LSG1, ATP5MF, TUBA4A, CDCP1, JPT1, LMBRD1, FDXR, NLGN2, PARP14, CAV1, SCARA3, MRPS12, NECTIN1, SREBF1, PKIG, FANCE, CCDC69, KIF18B, AMFR, SEMA4B, TNFRSF10B, TPSAB1, CCNA2, TYMS, CEP55, DCN, CRYAB, TCEAL3, PLEKHO2, PRSS8, ANXA2, CDC25B, ZBTB4, TMEM98, LDHA, LEPROT, CDC45, PAK4, XPO5, SLC25A25, SLCO2A1, MPRIP, VAMP5, CSTA, SRF, A2M, NHERF2, ECT2, CRYBG1, MYBL2, NUSAP1, PSME2, GPR87, ENO1, CCL21, NES, UBALD2, TRAF7, COX5A, ATP6V1A, GABARAPL1, MCAM, PNPO, OLFML2A, CDC7, TNFSF12, SLC25A5, DLGAP5, EZR, NMI, EPHB4, ADK, PAM, CITED2, ISCA1, MCM2, PTEN, MYO6, DPP3, SCMH1, VAT1, TBC1D2, DKC1, TTLL12, PIP4K2C, TRIM26, CHAF1A, STX8, SLC25A10, CACYBP, SKP2, SMDT1, NR2F2, RHOQ, CENPA, ABTB1, EMP3, ENG, SAT2, PLXND1, KRTCAP3, CDC20, COL15A1, ADGRG1, FOXO3, RBFOX2, CDCA7, TBC1D17, LACTB2, GLIPR2, RPS3A, CDK1, CXADR, GNAQ, RPL22, TRAF4, H6PD, EFEMP2, PALLD, PARP12, CBLC, PDCD10, OAS2, ANLN, SMC4, POLR3K, HAUS5, CTXN1, SRPRB, ELMO3, SPARCL1, PDLIM7, LTBP1, TCEA2, RANGAP1, RABIF, PRIM1, TPI1, EIF3F, SVIL, CHCHD10, BCL2L12, KPNA2, AEBP1, HSPH1, CD99, ISOC1, BZW2, RAB5IF, CDKN3, SNRPB, CEBPG, FANCI, VWF, GRB7, RPS23, CDC42BPG, CRB3, GMNN, SRPK1, MAGEH1, CDKN2A, IDH2, BID, WFS1, MAGED2, LMO2, PTBP3, STAT1, MRFAP1, ARF6, OAS3, RECQL4, GADD45G, WDR1, STAT5B, SARAF, NISCH, IL1R1, GSN, OAS1, MRPL3, CRYL1, AGPAT1, VDR, TECR, ELN, RAMP3, CSTB, LZTS2, ARL6IP5, GINS2, PRKCD, NPDC1, ITGB4, SERPINB5, FRAT2, CENPU, GTPBP2, CENPM, SLC50A1, PERP, COL6A2, PJA2, MIF, CIMAP1B, EMILIN1, ARL6IP1, RWDD1, C19orf33, MGME1, COL4A2, MEF2D, STMN3, C6orf132, KHDC4, NAPRT, ASMTL, NHERF1, IRF7, CHTF18, SGCB, MOAP1, PTN, RNPEP, OPA1, RANBP1, HDAC5, MATN2, PSMG3, TUFT1, SMO, SDC3, SHMT2, OSTF1, WDR13, SERPING1, TXNDC17, HYAL2, NME1, CLCF1, FLAD1, AP1S1, LTBP4, PMAIP1, DSP, CDC42EP2, BLOC1S2, MAP1LC3B, LMNB1, FIS1, CSE1L, EIF4G1, INTS13, RPS13, DSG2, CALR, NSA2, FZD6, NUP205, FBLN1, RAB28, SPC24, RPL15, RPL34, MCCC2, UBE2C, TUBA1C, LIG1, TMPO, TPGS2, DEPP1, MARCHF2, DDAH2, GAPDH, ALG3, SDCBP, CNN3, C1orf54, ZWILCH, FLNA, ORC1, HEBP1, BAZ1A, SPON2, S100A9, FAM111A, TMEM63B, EPN3, MAP7, ABHD17C, STK35, SLC41A3, SOD3, NDC1, RASSF7, GIMAP7, NPTN, AP1M2, PSMD2, OAF, NOP2, STK24, PAICS, MYO19, ASF1B, SDC1, MBNL1, CHMP6, PCNA, FBXO32, CDCA4, CSK, SENP5, RPA3, POGK, RPS6KA4, ATP2A2, MELK, S100A11, CLEC11A, TEF, OBSL1, SAC3D1, PBXIP1, ABRACL, HERPUD1, TIMELESS, WDR53, DNAJB9, ECI2, ELF4, DNAJA4, THOC6, EPS8L2, RHOV, APOO, ADGRE5, LLGL2, CTSF, BCL2L11, XPC, GTF2IRD1, LSR, PNMA1, FBXL6, TSC22D3, MYADM, RBMS1, CDK2AP2, FOXM1, RNF139, CTDSP1, BOP1, TMEM204, GALNT3, ERO1A, CREBL2, DEF6, RPL10A, FBXO45, TOMM7, CPXM1, NRGN, CORO2A, DPYSL3, LAMC2, NUP37, THBS1, GINM1, SEMA3F, SLC66A3, MGP, TRIP13, PKM, PECAM1, TRIM14, SPINT2, CYCS, SLBP, TCF19, ZBTB7B, LAPTM4A, DENND2D, SCRIB, TPM1, RACGAP1, SFXN1, LYPLA1, ARID5A, ACAT2, NUP210, PLPP1, HTATIP2, DTX3L, MAOB, RRM2, TCEAL1, DTYMK, HIPK3, PNP, PAFAH1B3, ESRP2, THEM6, DBI, MCM5, LIMK1, KLF2, STX6, NXT2, MOV10, PPIF, SLC39A13, MMP2, CDKN2B, ABL1, TUBG2, OLFML3, ATP1A1, NHSL3, IQGAP3, POMGNT2, INCENP, CSRNP1, PROM2, POMZP3, ARL3, NIBAN2, CALD1, PLAU, PPP1R13L, ZFP36L2, KCTD17, GMPS, HMGB3, POLA2, GSTP1, LAMB2, YARS1, KIF23, TMEM41B, CC2D1A, ZNF358, ARHGAP4, RAB11FIP3, IGFBP4, WDR76, TSSC4, UBE2S, TWSG1, MTHFD2, TOMM40, EML2, PPP2CB, MDFIC, ANTXR1, SCD, PITPNM1, PCK2, PRRX1, VAMP8, ANXA6, BRCC3, KIFC1, RFC4, UBE2T, GOLM2, SERINC2, KRT5, CAPG, SORBS3, GALE, SMC1A, B4GAT1, MIS18A, RFTN1, AQP1, HOOK2, RGS19, LTBP3, STXBP2, AP1G2, NBEAL2, CYB5D2, SMARCA1, RERE, CKS1B, DIAPH1, DNMT1, UNG, DONSON, CMTM3, STEAP3, DPYSL2, TPD52, NDFIP2, CRTAP, HENMT1, SACK1D, ID4, PRKCI, FAM110A, MSRB2, EBF4, GRAMD4, SELENOW, RPUSD1, CD151, ISG15, DPH2, HDGF, MOB2, TFAP2A, DHCR24, FCGRT, BTG2, OSR2, CDKN1C, RAD9A, DAPK3, RAB25, ATAD3A, GSS, CDCA5, TSEN54, TJP2, ELK3, DHTKD1, LAD1, CCNG1, PKP3, CLDN7, SFRP1, DCAF15, PGP, SEC23B, NR2F6, COMTD1, HMGCR, HMGA1, CLIC2, GFM2, TCF7L1, TAGLN, JPT2, F11R, MXI1, ANGPTL2, GNA15, PLK1, TMEM158, C1orf115, FAM114A1, SUV39H1, RHOB, APCDD1, TTC7A, IP6K1, TSTD1, HOXD9, VRK1, TNS1, FBXL3, EIF4B, EGFL7, BIRC5, DTX3, CDK2, GPD2, LUM, CD82, DDR1, STAP2, GJB5, MXRA8, PCLAF, THYN1, SACK1H, PPP1R14B, SDC2, INAVA, LGALS1, PRAF2, CCNB2, GADD45B, AXL, STMN1, MYLIP, IVNS1ABP, ESRP1, VKORC1, TMEM115, PCOLCE, SMYD2, RHNO1, NCAPH, FKBP4, MCM4, PLSCR4, P4HB, SQLE, PGAP2, MFAP4, HJURP, PUDP, CAPZA1, PRC1, GJB3, MCM3, SBDS, TYMP, CCT5, SERINC1, PLPP3, ST6GALNAC6, FAM111B, TMEM54, KIF11, RTKN, MKI67, MAP1LC3A, THOP1, SPINT1, NDRG2, IGF2, SMTN, GNA12, LY96, ALDH1B1, ACTA2, RPL9, DOLPP1, UHMK1, KIAA1217, MCM7, NCAPD2, KIF4A, CTSK, AGTRAP, PHLDA2, AGRN, HMCES, CAVIN3, GAS6, HIP1R, PRRG4, LIMK2, BRI3BP, ELF3, ISLR, IRAK1, EBP, VDAC1, LAMB3, PTPN2, PMP22, REXO2, PTPN6, H2BC5, ACTN1, TFDP1, CDCA8, PDLIM5, XPOT, RNASE1, EIF4EBP1, ARRDC1, RGS2, CYP27A1, R3HCC1, PDXK, COL7A1, NCS1, SLC52A2, RAPGEFL1, PEDS1, KRT17, NOP53, CAPN15, RFC2, KNSTRN, ZWINT, UCK2, COMMD6, ESRRA, LDOC1, ULK3, GRN, SYTL1, GRHL2, MPHOSPH8, CCDC80, TROAP, MYL9, PPL, DYNC2I2, MAFF, EVA1B, RPS25, CYRIB, NFIX, CKS2, CDH1, FGFR3, KCTD12, ARHGEF16, NR4A1, CFAP36, PER1, HPRT1, GFUS, CLIC4, SMC2, NUF2, PPP1R37, ARHGEF19, NSDHL, TES, ALDH16A1, GLRX3, SFN, CIRBP, DDX39A, LRRC59, CDC50B, POLR1E, KLF5, PTTG1, HTRA1, BIN1, ZMYND11, ATAD2, NFIL3, ARID5B, CDS1, KIF2C, SOX13, P3H3, COA7, RPL39L, TIMCC, VPS51, CZIB, TCOF1, TUBB4B, H3-3A, CELSR2, CENPQ, SNAPC2, MYH14, GINS1, RNASEH2A, KLHL9, CDC6, CALHM2, ATN1, HSD17B11, YDJC, TK1, FHL3, S100A16, TXNIP, S100A2, MARVELD1, RPL21, ARLN, KRT19, CD81, TPM2, KRT6A, SYK, CDC42SE1, SGCE, TAP1, RAP2B, HSPB8, RNF146, CLN6, FASN, BUB1B, SERPINF1, EXOSC5, GPI, MRPL13, HACD2, CENPF, RPL5, RAMP2, ACTL6A, ZHX2, SNX9, ZNF385A, PITX1, NUP50, CLUH, PHC2, ANKLE2, DGKA, ZFYVE21, EVPL, VAMP2, BAK1, OCIAD2, RMI2, RPP25, CREB3L2, SH3BP1, RMI1, MAL2, CCNI, SPAG5, NID1, TRAPPC14, MIX23, EML4, VIM, MAPK13, COQ8A, RCC1, CLDN4, RPS6KA1, TRAF2, LYPD3, KIF22, ANG, GYG1, HPCAL1, PLVAP, KIF20A, DTL, NCAPG2, POLR3GL, RASSF3, H2AZ1, MYO1C, DARS2, TMX4, LAGE3, SAMD1, CCN2, NAA50, SNRPN, CAPN1, RFC5, ST14, EFNA4, TACC3, DMPK, CENPH, TLN1, SUSD3, LRRC1, CENPW, NUDT19, AURKA, TARS1, CSRP1, RAMP1, CTSO, AAMDC, TSPAN9, EID1, E2F1, CALCOCO1, MXD4, PKMYT1, CASP2, SNRPD1, SELENOM, GLG1, CCDC3, NRAS, NEMP1, EGR1

Column: Table_2.XLSX-common_RNA-1077-Gene_Symbol
Genes (1072): RPL5, RAB5IF, LHFPL6, TSTD1, RPS3A, S100A14, NUP210, POLD1, THBS2, TMEM43, PRIM1, ELF4, MAGED2, CORO2A, SYK, CDK1, NUP37, HYAL2, COA6, NAPRT, EIF1B, MAP1LC3A, MRPL3, GPI, IGFBP6, SNRPN, NIBAN2, SERINC2, TFDP1, VAT1, HPCAL1, SAT2, ACTN1, CSTA, F11R, BDH2, TRAF7, RFTN1, CDC25B, MGME1, OLFML3, DPP3, PARP1, VSIR, H2AX, RPA3, DSG2, CDC7, ZMYND11, SEMA3F, TPGS2, KIF18B, TMEM51, FAM111B, CAPZA1, TNS4, PARP14, LMO2, TMPO, ZFP36L2, PTP4A3, PCK2, KLF5, KANK2, CITED2, PGP, ARL6IP1, EVPL, ANGPTL2, ASF1B, MAPK13, CD24, GTPBP2, CAVIN1, DNMT1, CCNB2, TRIM29, IGFBP4, NFIX, XPOT, VRK1, LDHA, EIF3L, HCFC1R1, BRCC3, FBXL19, POMZP3, ISLR, ZNF22, MSRB2, CDC42BPG, NR4A1, RAB11FIP3, PAFAH1B3, AGPAT1, GYG1, FBXL6, H2BC5, RHNO1, PEDS1, NRAS, P3H3, RPL39L, INCENP, TCF7L1, AMFR, BRI3BP, HSP90AA1, SMC4, ACTL6A, LMBRD1, SELENOW, CCNB1, HENMT1, LAGE3, CEP55, CLUH, COPS8, SRPRB, HSD17B11, TUBB4B, MKI67, CTSF, CHCHD10, NUSAP1, GLIPR2, KRT6A, LACTB2, EFNA4, IVNS1ABP, HIPK3, NCAPG2, DLG1, DTX3L, CCDC80, ST14, ATP6V1A, SKP2, TARS1, ANXA6, MYH10, BLOC1S2, CALR, SRF, RNASE1, DCN, ARF6, TWSG1, CBX4, CPXM1, LRRC1, SEMA4C, GIPC1, SGCE, HTRA1, DSTN, MYO6, SUSD3, FXYD3, TMEM158, LIG1, PDLIM5, MYO19, TES, IGF2, TNFRSF10B, GNA12, RANGAP1, PHF1, CHMP6, CDC6, H1-2, RASSF7, UHMK1, RBMS1, DEF6, LAD1, CCNG1, SMYD2, RAB25, ADGRG1, MEF2D, TPST1, BID, MBNL1, BCL2L12, MXI1, CKAP2, CENPA, S100A9, CAPN1, LUM, ISOC1, NCAPD2, DIAPH1, EML4, EZR, ARID5A, CLDN7, RPL9, EIF4B, TMEM109, GNAQ, ARRDC1, ATP5MF, SLC25A5, COMMD6, PNMA1, PERP, KRT19, SPAG7, PLEK2, FZD6, CDCA5, HAUS5, POLR3GL, LAMB3, ATP2C1, UBALD2, MOV10, HOOK2, BZW2, PSMD2, PTGDS, ARLN, SFRP1, LSG1, SERPINF1, CDKN3, TPI1, CDC45, IRAK1, PIP4K2C, HTATIP2, ITGB4, PRC1, TAGLN, CYB5D2, RBFOX2, ZBTB22, RSRP1, RUVBL1, MAP1LC3B, CYBRD1, FIS1, PNP, GPR87, CCNI, CCN1, PLK1, E2F1, STK24, PAK4, MAFF, TOMM7, PROS1, CYCS, EPS8L2, CCND2, LDOC1, WDR53, MAL2, REEP4, MTMR1, S100A11, CELSR2, PNPO, CAPG, SCARA3, TSPAN9, TBC1D2, FOXM1, CDC42SE1, ESRRA, RABAC1, PRKCI, NUP205, HSPE1, CDC42EP2, THEM6, RPL34, TTC7A, DGKA, UHRF1, FANCI, TUBA1A, TCEA2, EPHB4, NPDC1, CLIC4, MYBL2, CNKSR1, RCC2, OAF, RHOV, GALE, RWDD1, MRPL13, MPRIP, NECTIN4, IGSF3, RPS23, HPRT1, POLR3K, NBEAL2, NDFIP2, JPT1, SMTN, GABARAPL1, CTSO, RHOQ, NCAPH, REXO2, NUDT1, SERPING1, TSC22D1, PSAT1, PCOLCE, TUFT1, RAB10, GPD2, POMGNT2, PRAF2, CAPN15, CFAP36, TAGLN2, RPS25, LYPLA1, GMPS, NPTN, CXADR, BTG2, TRIP13, OCIAD2, GADD45G, TACSTD2, PMP22, RPL22, FEN1, PROM2, BIN1, GNS, CSRNP1, MAP7, SYTL1, HMGB3, SMARCA1, WDR13, MYADM, P4HB, STAT1, PDCD10, CALCOCO1, CENPW, UBE2T, PLAU, TUBG2, IFITM2, MCM2, PITX1, RPS6KA4, LTBP1, RAD51AP1, SDC3, CLCF1, RTKN, YDJC, GSS, DDX39A, IGFBP7, AGRN, MRPS12, ID4, TK1, YARS1, DNAJB11, ENG, SREBF1, GAPDH, ZWINT, STEAP3, RECQL4, MCM5, CA11, ANLN, SENP5, ABRACL, SCO2, SLCO2A1, TJP2, CIRBP, TCF19, B4GAT1, ABHD17C, RAB28, ERO1A, EFEMP2, FOXO3, SNX9, RMI2, GINS2, MCM4, PODXL2, GRAMD4, SARAF, LTBP4, NCS1, APEX2, TTLL12, CD151, ARL3, RBP7, MPZL2, MOB2, SCD, CD99, NUP50, COX5A, ELF3, AEBP1, CDK2, ESRP2, PODXL, H2AZ1, PLEKHO2, FLNA, ABL1, LMNB2, TFRC, CRYL1, DBI, ADIPOR1, NME1, HSPB8, PRRX1, SAC3D1, ANG, CTDSP1, SOX18, LDLRAP1, ATP1A1, CDK2AP2, MYL9, ZBTB4, PRSS8, CCN2, EPS8, MATN2, NDC80, CRTAP, H6PD, CBX6, RGCC, DDR1, PKP3, ORC1, MYO1C, RNF139, GFM2, ECI2, S100A2, TFAP2A, JUP, CSE1L, MELK, TRAPPC14, NHERF2, CDH1, FLAD1, EXOSC5, COMTD1, CC2D1A, RNASEH2A, AAMDC, OAS2, EGFL7, DLGAP5, DYNC2I2, PLPP3, FAM114A1, LY96, SPINT2, HOXD9, TXNDC17, PPIF, VKORC1, KNSTRN, BOP1, ARHGAP4, A2M, MARVELD1, TAP1, SVIL, WWTR1, MCRIP1, EVA1B, SOD3, CD82, TIMP2, TRIM14, MXRA8, DONSON, KLF2, NR2F2, TMX4, CELSR1, SLC39A13, TMEM63B, IP6K1, RAMP3, MEIS1, RFC4, POGK, GSTP1, CCDC8, TPRG1L, C19orf33, RCOR1, PRKAR1A, COL6A2, NRGN, SORBS3, PUDP, FAM111A, ATP2B4, CSK, CRB3, EBF4, SERINC1, EMILIN1, VPS51, NUF2, PPM1M, PLXND1, COL6A1, DHTKD1, EIF3F, NES, SLC25A10, PHC2, LRR1, GADD45B, TUBA4A, GAS6, TCEAL1, FMOD, PRRG4, CNN3, CIMAP1B, PSME2, CENPF, FAM110A, FGFR3, CCDC50, TMEM54, TBC1D17, PKM, OAS1, GSN, STK35, AURKA, PPP1R37, COQ8A, RANBP1, CYP27A1, C1orf115, TEAD3, EBP, LAPTM4A, FCGRT, PPP1R14B, SLC41A3, HERPUD1, TOPBP1, INAVA, CHAF1A, LSR, HMGCR, VAMP8, SPAG5, ATAD3A, RRAS, TEF, PRKDC, RCC1, ZNF358, HDAC5, CDCA8, POLA2, LGALS1, SBDS, NDC1, SFN, GOLM2, STX6, ZHX2, KIF22, FHL3, SMARCA4, ADSS2, ACTA2, GMNN, KLHL9, IMPA2, RBPJ, ERBB3, CTNNAL1, SMC1A, UBE2S, RRM1, MRC2, MYLIP, PPP2CB, BCL2L11, TACC3, CLEC11A, SKI, OSTF1, UCK2, LAMB2, STAP2, AQP3, PTTG1, PLVAP, GINM1, PECAM1, EZH2, C17orf58, C6orf132, AP1S1, CACYBP, CTSK, NBL1, PBXIP1, MTHFD2, HK2, NAA50, PGD, ELN, TCEAL3, FRAT2, SPON2, GALNT3, TGFBR2, TYMP, CDC50B, MAGEH1, ULK3, NSA2, PSMG3, SDC1, TPD52, MFAP4, DNAJA4, ADK, OPA1, PDXK, RPL3, JUND, S100A16, NUDT19, CYRIB, VCL, ZWILCH, SERPINB5, SFXN1, RAD51, CCDC69, RFC2, FKBP4, AGTRAP, MIS18A, NECTIN1, ARID5B, CDCA4, LZTS2, UBL3, SLBP, EID1, PPL, SCMH1, PKMYT1, PTPN2, ALG3, ANXA2, PPP1R13L, TLN1, SPINT1, THBS1, IL1R1, ZFYVE21, EEF1A1, SLC50A1, CREBL2, CDKN1C, SRPK1, ADGRE5, PITPNM1, DPH2, MPHOSPH8, SPARCL1, TPX2, IL33, ISG15, EIF4EBP1, ZBTB7B, THOC6, SOX13, TSEN54, CALHM2, CDC20, GRN, DMPK, PTN, TPM2, LYPD3, NOP53, CZIB, LIMK1, CDKN2A, FBLN1, TNS1, TRAF4, RAP2B, NMI, SACK1D, RASSF3, NDRG2, MRPL47, RIPK4, HMGA1, RPUSD1, CSTF2, TPM1, CASP2, MOAP1, DHCR24, SLC66A3, RAD9A, GFUS, KPNA2, CEBPG, LARP4B, SCRIB, TSSC4, ECT2, FASN, GRHL2, KCTD12, SAMD1, IRF7, NR2C2AP, HMCES, NSDHL, RAPGEFL1, SELENOM, RAMP1, PMAIP1, PLEKHO1, WDR1, VIM, HEBP1, BAZ1A, LAMC2, KHDC4, FDXR, MAOB, PDGFRB, STXBP2, MGP, EML2, CDS1, CLIC2, CSRP1, KRT80, ZFAND5, ALDH1B1, UBE2C, CENPH, SACK1H, DNAJB9, PLPP1, SGCB, TIMCC, CCT5, MIF, PTEN, PAM, FANCE, NOP2, ARL2, STAT5B, VAMP5, CD248, SEMA4B, ASMTL, COL7A1, TIMELESS, MMP2, DTX3, HSPH1, KIF23, KIF20A, CTXN1, THYN1, VDR, SDCBP, CSTB, VAMP2, MRFAP1, APOO, DSN1, RHOB, IGFBP5, PKIG, ZNF385A, OSR2, MCM3, HACD2, WDR76, PBK, RPL21, GJB5, CENPU, NHSL3, DARS2, MCCC2, ST6GALNAC6, CMTM3, ISCA1, RPS6KA1, DCAF15, PLXNA1, KRT5, HDGF, SEC23B, RGS2, DSP, LMNB1, XPC, RMI1, TMEM115, TCTA, DTL, PER1, SUV39H1, SLC52A2, R3HCC1, IRF6, SPC24, MYH14, MARK2, SLC25A25, COL4A2, PJA2, SNRPD1, EVA1C, C12orf57, IL32, DENND2D, C1orf54, RAMP2, DDAH2, OLFML2A, KIFC1, AXL, POLR1E, SMDT1, COA7, CCDC3, EPN3, TUBA1C, DTX2, TCEAL4, GLRX3, RPL10A, DKC1, TMEM41B, GRB7, ARHGEF19, PHLDA2, IL6ST, SNAPC2, SHMT2, CALD1, GTF2IRD1, RGS19, STX8, TMEM98, HTRA3, DTYMK, GINS1, EIF4G1, BUB1B, IQGAP3, AQP1, LIMK2, PTPRF, CAVIN3, PCNA, SPARC, MIX23, DAPK3, AURKB, DUS1L, DPYSL2, LRRC59, ELMO3, CCNA2, ATP2A2, OAS3, INTS13, PDLIM7, SRSF8, FBXO45, RNPEP, SMO, TYMS, MCM7, FBXL3, NEK2, ATAD2, RRM2, RERE, IDH2, NFIL3, PIK3R1, CRYAB, STMN3, LTBP3, ATN1, DOLPP1, TMEM204, LLGL2, ENO1, NHERF1, SDC2, PNRC1, RABIF, KIF2C, SH3BGRL, MCAM, LRRC45, PTBP3, TRIM26, CKS1B, NR2F6, HIP1R, NID1, ABTB1, MDFIC, ZNF32, GABARAP, CAV1, RFC5, VWF, AP1G2, ARHGEF16, RFC3, ELK3, ANTXR1, SQLE, TECR, CDKN2B, PGAP2, BIRC5, ESRP1, XPO5, ITPR3, NXT2, GNA15, PCLAF, CENPM, ANKLE2, CENPN, HJURP, TMEM132A, CD81, GAS1, SMC2, MXD4, CHTF18, ACAT2, POGLUT3, PLSCR4, FBXO32, TMEM128, NEMP1, UMPS, ANO6, DEPP1, BAK1, NDUFB3, PAQR4, RBPMS, COL15A1, CREB3L2, COL6A3, CDT1, UNG, RARRES2, CKS2, CREB3, PRKCD, TOMM40, CLN6, AP1M2, CLDN4, KRT18, TCOF1, KRT17, CENPQ, TPSAB1, LEPROT, WFS1, DPYSL3, TSC22D3, PTPN6, VDAC1, GIMAP4, PALLD, EGR1, RPP25, PAICS, ARL6IP5, NISCH, TRAF2, GJB3, KRTCAP3, TXNIP, SLC2A1, CLU, DNAJB4, GGH, RACGAP1, TROAP, GIMAP7, EMP3, RPS13, CCL21, TNFSF12, MARCHF2, STMN1, KIF11, CHMP4C, H3-3A, THOP1, ALDH16A1, CBLC, KIF4A, SH3BP1, ZDHHC12, ZYX, RNF146, TOP2A, MFGE8, SFRP4, RTL8C, KCTD17, BEX4, NLGN2, CDCA7, APCDD1, RPL15, GLG1, SNRPB, PARP12, AGFG2, KIAA1217, OBSL1, CDCP1, ABI3

Column: Table_2.XLSX-stage34-214-Ensembl_Gene_ID
Genes (214): WNT7B, ATF5, BTN2A1, RAB38, LTB4R, ITPK1, KANK1, COLGALT1, BCAP29, KRT6B, TRIAP1, GPD1L, ANKRD40, PRKX, C1S, TBL1XR1, EFEMP1, SPOP, BMAL2, CD93, NEIL2, COQ3, PPP3CB, DUOXA1, SKA1, MCCC1, EYA3, FOXN3, PLBD2, ACAD9, CSPG4, GRAMD1A, CPT1A, CEBPA, SEC61A1, EPHX3, AURKAIP1, CUTC, FABP3, CCNE1, FRMD8, INAFM1, CCDC71, GPX8, MED18, DNAJB1, NXPH4, SH3BGRL3, GJB2, NR1D2, ZDHHC4, WDR4, TNFRSF25, RHOD, HNRNPDL, TMEM41A, UNC5B, HGH1, PFDN5, NOL6, PXDC1, TMT1A, KRI1, ADD1, LGALS7B, ZNF692, ZSWIM7, ZNF750, SLC27A4, SESN1, ATP1B3, TP63, FOLR2, CLCA2, MCFD2, ACACA, C1R, TCN2, NFKBIB, IL1RN, LRPAP1, MRPL19, EMC1, CPSF1, UBTD2, DSG3, MFSD6, ITFG1, NRDC, SCYL2, ABHD14B, LSM4, MFSD12, DNAJC11, LY6D, MBD2, CD58, MTFR1, CALML3, RTL6, TTI1, SACK1G, SMG7, ARHGAP11A, MTOR, SEPTIN2, PRELP, SEC14L1, FYCO1, ACTB, CTNNBIP1, FERMT1, INTS7, PSPH, LETM1, TONSL, FABP5, PRICKLE3, DENND2B, OSTM1, SMAD5, SLC6A8, HRAS, RHBDF2, DHRS1, HNRNPAB, VPS11, TCEAL8, ALDH3B2, TGOLN2, CEP85, FKBP10, HMGCS1, RTCA, RAB34, LRIG1, HK1, MXD1, NSUN2, FAM107B, ZDHHC18, SLC25A38, S1PR5, SFXN3, EDN1, NOP16, CLINT1, SAV1, CD63, SMARCD2, RDH14, TLCD3A, SMPD1, NCCRP1, VASN, ING2, SPRR1B, DSC2, ANP32E, STARD3NL, SDCBP2, TLE2, MRPS22, ITM2C, ALDH1A1, BLZF1, PCMTD2, PEBP1, PTTG1IP, PLAGL2, SACK1A, KRT16, CYB561, ATG3, RBMS2, HEATR3, OSBPL3, PRDX1, NMB, IL20RB, S100A10, SLC5A6, DCAF12, NAA15, CFDP1, HSD17B14, ARHGEF3, DPH3, ADM, MSMO1, BTG1, C1orf35, KPTN, F2RL1, IQSEC1, SOX9, CETN2, NCOA6, ATP13A1, ID2, THOC3, TMEM160, WDHD1, NCLN, CRIM1, ROGDI, USP11, PLEKHA4, EPHA1, CCNF, CKAP5, FAT2, TUSC1, MFN1

Column: Table_2.XLSX-stage34-214-Gene_Symbol
Genes (213): CLCA2, ALDH1A1, ID2, ADD1, WNT7B, RTCA, ITM2C, ITFG1, MED18, PRELP, GPX8, NSUN2, NXPH4, CRIM1, TCEAL8, TUSC1, SMG7, TMEM160, CUTC, TNFRSF25, ARHGEF3, HNRNPAB, SLC6A8, NEIL2, EYA3, CEBPA, CCNF, ACAD9, EMC1, TRIAP1, SOX9, TLE2, C1S, FOXN3, COQ3, STARD3NL, MCFD2, EPHA1, PTTG1IP, SFXN3, SMAD5, TBL1XR1, EDN1, ALDH3B2, LTB4R, HEATR3, PCMTD2, KRI1, GRAMD1A, WDR4, ADM, NCOA6, OSBPL3, ING2, INTS7, CEP85, RAB38, ATF5, LRIG1, LSM4, BTN2A1, FAM107B, ABHD14B, THOC3, DHRS1, DCAF12, HK1, PSPH, TMEM41A, NCLN, NAA15, SH3BGRL3, RBMS2, RAB34, DUOXA1, HGH1, ACTB, LETM1, CCDC71, ATG3, CD93, COLGALT1, PLEKHA4, BLZF1, KRT16, MFN1, NMB, LGALS7B, ACACA, FABP5, TP63, FKBP10, VPS11, EPHX3, PRDX1, DPH3, MTOR, SLC27A4, IL20RB, VASN, PFDN5, ITPK1, NR1D2, ANP32E, RDH14, CFDP1, MTFR1, FOLR2, CTNNBIP1, RHOD, NRDC, MBD2, SMPD1, RTL6, FERMT1, TTI1, TMT1A, SEC61A1, TGOLN2, CETN2, SDCBP2, GPD1L, INAFM1, CALML3, DNAJB1, USP11, BMAL2, DENND2B, UBTD2, SCYL2, PEBP1, UNC5B, EFEMP1, SESN1, ZDHHC18, TCN2, CLINT1, NOP16, ATP13A1, CKAP5, GJB2, SKA1, OSTM1, WDHD1, MXD1, ZDHHC4, CCNE1, PRICKLE3, HMGCS1, MRPS22, SMARCD2, LRPAP1, KPTN, PLBD2, PXDC1, ZSWIM7, FABP3, ARHGAP11A, CPSF1, SPOP, SEC14L1, MSMO1, C1orf35, C1R, NCCRP1, NFKBIB, CD63, CD58, RHBDF2, ANKRD40, S100A10, CSPG4, FAT2, SAV1, DSC2, PRKX, BTG1, KANK1, MCCC1, MFSD6, ATP1B3, MFSD12, SACK1A, DNAJC11, HRAS, SACK1G, ZNF750, HSD17B14, SPRR1B, CPT1A, MRPL19, DSG3, TLCD3A, IL1RN, PPP3CB, SLC25A38, BCAP29, FYCO1, LY6D, AURKAIP1, F2RL1, S1PR5, ROGDI, CYB561, TONSL, ZNF692, FRMD8, SLC5A6, KRT6B, NOL6, PLAGL2, HNRNPDL, IQSEC1

Column: Table_2.XLSX-stage2-131-Ensembl_Gene_ID; Table_2.XLSX-stage2-131-Gene_Symbol
Genes (131): RPL11, SYDE1, FES, PSME3, SPART, NIPA2, ADRM1, TMEM167B, ZNF217, CHST14, SRSF1, PCNX3, AP2A2, DBR1, SIRT7, MXRA7, KPNB1, DKK3, H4C9, LHFPL2, ADPGK, PSMD11, NCBP1, DCTPP1, FHL1, SMUG1, LAMP3, TMEM165, RAD54L, AP1B1, NFIC, NBR1, MTIF2, RNF130, RAN, GATA2, SLC25A22, MAF1, SEPTIN7, CFD, NELFCD, TFAP2C, AKAP13, MYO1B, ARL6IP6, PRPF4, OAZ2, CCNB1IP1, RASA3, RCBTB2, CBX5, AAGAB, PARP9, RPS14, C11orf58, PRMT2, CUX1, MDH1, TTYH3, CASKIN2, ZMYND8, PRSS22, NUP107, BUB1, NUDT5, MEN1, RABEP2, FOS, SNTA1, TERF2IP, CPA3, CDC42EP3, HSPA14, PPP1R3B, MRPL43, IDH1, CPE, POLE3, PPIA, NENF, NRN1, NUDT9, ZBTB38, RPL26, AFF1, ABCF3, PSMA7, RNF168, GHDC, TBC1D2B, MFAP5, MTCH2, DENND5A, NDFIP1, PDCD4, RHOT2, RASL11A, FARSA, SH3BGRL2, TSPYL2, COPB2, H2AC6, TARS2, H2BC12, NUMBL, NFATC2IP, RABEP1, CAMTA2, TMEM35B, BAX, CRTC3, NSD2, FOSB, NDE1, ANAPC16, NUAK1, CCDC102A, DPP9, TP53INP2, ZNF687, BUB3, SUZ12, TCERG1, NIPSNAP1, NPTXR, PPP1R12C, SKA2, TRUB2, UROD, CHAF1B, CXCL10

Column: Table_2.XLSX-stage1-116-Ensembl_Gene_ID; Table_2.XLSX-stage1-116-Gene_Symbol
Genes (116): KDSR, ADISSP, HMGB2, NFIB, RNF213, EHD2, MAP3K20, TNS3, SNX19, GALNT18, PLIN2, PNPT1, WBP4, POSTN, SNRPF, PLEKHB2, LGALS8, HBA2, HSPB6, HAUS1, MAD2L1, PSKH1, COX8A, UNC93B1, TAF7, HNRNPF, MPDU1, CORO1C, TMC4, DNM2, CCNY, KLHDC8B, SMAD7, EFHD1, IFT25, SMIM7, THRA, SKAP2, UQCC2, MAPRE3, PLPPR2, RNH1, PDZD11, EIF2B5, POLD3, NTAN1, MAF, TSPAN5, UCP2, ADAMTS1, NOC4L, GRAMD2B, ATP13A3, CYBA, C1QTNF1, EEF1D, ALYREF, CUEDC2, UBE2E2, COMMD4, OLFML2B, C1orf21, VMP1, ZNF580, ACAT1, CNOT9, ADGRL1, AHNAK, YWHAZ, MT1M, CKLF, U2SURP, PYCARD, ZNF503, NOP10, PEA15, TMEM250, SH3D19, DPY30, PSMA5, TBC1D1, HBB, MZT1, DELE1, NRP2, UCHL3, ARL15, APOD, ABHD3, TRADD, CADPS2, CXCL16, CIAO2A, COX6A1, CHP1, ACYP1, GSKIP, MRPL17, IFT46, CASP6, NUMA1, GSTM3, USP1, GLA, CIB1, SNRNP25, NUDT15, PLPP2, COL12A1, NOMO1, SMARCA2, SPRY1, THBS3, CNN1, RBM47, C5orf22
